Gene lists read by software from the paper's tables and supplementary files (Rummagene). Names were converted to human gene symbols, whatever the organism studied; row order is not kept.

Genes (6): CDKN2A CDKN2B FANCA MSH2 MSH6 TERT
Column: 13000_2021_Article_1109.nxml--Gene
Caption: donor kidney tumor and the lymph node metastasis were submitted for mutation profiling of **1**  Mutation Profiling by Next Generation Sequencing (NGS)MSH2TERTCDKN2ACDKN2BMSH6FANCA

Paper: PMC8204527
